Paper: PMC13643630
Gene lists read by software from the paper's tables and supplementary files (Rummagene). Names were converted to human gene symbols, whatever the organism studied; row order is not kept.

Column: DME-43-e70312-s002.docx-0-Search_ID
Genes (13): RPS5, RPS24, RPS17, RPS25, RPS13, RPS21, RPS16, RPS20, RPS19, RPS18, RPS15, PSMD1, RPS23
